Paper: PMC6928720
Source: Rummagene, which extracts columns of genes from supplementary tables. Genes are given as human symbols even where the study used another organism, and not in the table's order.

Column: ijms-20-05884.nxml--Biological_Term_GeneOntology_UniProtKB
Caption: repressor of different biological pathways, several miRNAs may hypothetically play a role in PH-LHD (**Table 4**)  Top five scored miRNAs predicted to target major genes potentially involved in PH-LHD (miRDB database [138])NOS3COL18A1MIEF2SLC6A4RHOAROCK2EDN1EDNRAEDNRBIL6GDF15PLAU
Genes (12): FPR1, ADAMTS7, MIEF2, OR2C3, ZNF3, LAMA5, HLA-DPA1, COL4A3, COL18A1, RALY, NEK5, UMODL1
